Paper: PMC10265544
Gene lists read by software from the paper's tables and supplementary files (Rummagene). Names were converted to human gene symbols, whatever the organism studied; row order is not kept.

Column: supplementary_table_1.pdf-0-Unnamed_2
Caption: Supplementary Table 1. Significantly dysregulated genes (p<0.05) in parathyroid adenoma cells incubated in hypoxic versus normoxic conditions
Genes (36): ADM, ANGPTL4, BNIP3, CA9, CDK18, CSRNP1, CXCR4, DPYSL4, EGLN1, ENO2, ERO1A, GAPDH, H2AC18, H2AC20, HILPDA, HK2, IGFBP3, IGFBP5, JAM2, LDHA, MT1X, NDRG1, NFIL3, NMB, NRN1, P4HA1, PFKP, PGK1, PLOD2, PPFIA4, RORA, SLC2A1, SLC2A3, TMEM45A, TMOD1, WDR45B

Column: supplementary_table_1.pdf-1-ZNF395
Caption: Supplementary Table 1. Significantly dysregulated genes (p<0.05) in parathyroid adenoma cells incubated in hypoxic versus normoxic conditions
Genes (36): AKAP12, ALDOC, AMPD3, BHLHE40, BNIP3L, CRABP2, CTNNAL1, ERRFI1, FAM162A, FEM1C, GAPDH, GBE1, GPI, IGFBP5, KLF4, MAFF, NOL3, P4HA2, PDK3, PFKFB3, PGAM1, PLOD2, PRKCQ, RIMKLA, RIOK3, RORA, S100A10, SLC16A3, SPAG4, STC1, TIMP3, TLCD3A, TMEM45A, TSC22D2, WDR54, ZBTB43

Column: supplementary_table_1.pdf-2-JUN
Caption: Supplementary Table 1. Significantly dysregulated genes (p<0.05) in parathyroid adenoma cells incubated in hypoxic versus normoxic conditions
Genes (35): ADAMTS9, ALDOA, ALOXE3, CLK1, CTNNAL1, EGLN3, ENO1, ERGIC1, ETS1, FAM219A, FSTL3, ISG20, JMJD6, KDM3A, KMT2E, MXRA7, NDNF, NGLY1, OTUD1, P4HA2, PGAM4, PIAS2, PPP2R5B, PYGL, RASSF1, RIOK3, RNF24, RTN4, SERTAD2, SFXN3, SLC15A4, SYT11, TP53BP2, TSC22D2, ZNF669

Column: supplementary_table_1.pdf-3-CLK1
Caption: Supplementary Table 1. Significantly dysregulated genes (p<0.05) in parathyroid adenoma cells incubated in hypoxic versus normoxic conditions
Genes (35): ACKR3, ADSS1, AGAP1, ARFGEF3, CA5B, CAVIN1, CCNL1, CLCNKA, CLK1, DUSP1, FAM117B, FCAR, FNBP1, ITPKA, LGALS1, MAGT1, MAP2K1, MIF, NRIP3, NUAK1, PGAM1, PIAS2, PLAAT1, PLOD2, PPTC7, PRSS53, RASSF1, RDH13, SERPINE1, SLC35E1, SLC5A8, TICAM1, TMEM91, TPI1, VKORC1

Column: supplementary_table_1.pdf-4-MXRA7
Caption: Supplementary Table 1. Significantly dysregulated genes (p<0.05) in parathyroid adenoma cells incubated in hypoxic versus normoxic conditions
Genes (39): ABL1, AKAP17A, AKAP8, ALKBH5, ARID3B, ARRDC3, BCL6, BTG1, CACNA2D3, CLCNKA, CLK3, DHRS13, DUSP8, FKBP14, FLNC, HCFC1R1, HERC3, HM13, HNRNPU, HSF4, ING2, KMT2E, LRRFIP1, MEF2A, PDZD7, PGAM4, PITPNC1, PPP1R13L, RARA, RASSF1, RLF, RYBP, SLC15A4, SPN, SPRY1, SPTBN1, TIPARP, TPI1, XRCC2

Column: supplementary_table_1.pdf-5-SNTA1
Caption: Supplementary Table 1. Significantly dysregulated genes (p<0.05) in parathyroid adenoma cells incubated in hypoxic versus normoxic conditions
Genes (37): AKAP12, ANGPTL4, C10orf67, CD109, CDKN2D, CTAGE6, DDB1, JUND, LGALS8, LONP1, LRRFIP2, LZTS2, MBTD1, MXI1, MYO3B, P4HA1, PCSK5, PFKFB3, PGAM4, PHF13, PHF21A, PHKG1, PIAS2, PPM1B, PTGR2, RAB8B, RBBP6, RIMKLB, RNF126, SAP30, SEMA3B, SMOX, UCHL1, UGP2, VKORC1, ZNF483, ZNF503

Column: supplementary_table_1.pdf-6-LOC401152
Caption: Supplementary Table 1. Significantly dysregulated genes (p<0.05) in parathyroid adenoma cells incubated in hypoxic versus normoxic conditions
Genes (31): ARHGEF5, ARID5A, ARRDC3, CATSPER2, CCBE1, DDX41, FOXO3, GRPEL1, HK1, KANK3, MXI1, NFAT5, P4HB, PATJ, PDXP, PPFIBP1, RAPGEFL1, RASSF6, SEMA3B, SEMA3E, SEMA6D, SH2D5, SLC35E1, SPRY1, TCAF1, TRIO, TUBA4A, UBE2V1, VPS37D, WDR74, ZNF483

Column: supplementary_table_1.pdf-7-TMEM17
Caption: Supplementary Table 1. Significantly dysregulated genes (p<0.05) in parathyroid adenoma cells incubated in hypoxic versus normoxic conditions
Genes (31): ANG, ANKRD44, CARHSP1, CHRNA5, CORO6, DENND5A, EIF5, EPS8L1, FMC1, H2AC21, HM13, IGFBP6, KRT80, MACF1, MINDY1, MYH9, NUBPL, PHAX, PIP4K2B, PTP4A2, RASSF7, RNASE4, SLC36A4, SLC75A1, SMS, SPTBN1, TBC1D32, UBC, WTAP, YRDC, ZNF600

Column: supplementary_table_1.pdf-8-PRKRIP1
Caption: Supplementary Table 1. Significantly dysregulated genes (p<0.05) in parathyroid adenoma cells incubated in hypoxic versus normoxic conditions
Genes (35): ABCA1, ANG, ARID5A, BLZF1, CCNY, CEP19, CLK3, CRKL, CTAGE6, DEDD2, DST, EIF4H, GALNT3, GDPD1, GRIPAP1, KANSL1, MAPK7, MAPK8IP3, NR2C2, PDK1, PGRMC2, PHF1, PPL, PPP4R3A, PVR, RBPJ, RGPD1, RHBDL2, SHROOM4, STRC, TDRD1, TMSB10, TPPP3, TPSAB1, UBE2H

Column: supplementary_table_1.pdf-9-USP3
Caption: Supplementary Table 1. Significantly dysregulated genes (p<0.05) in parathyroid adenoma cells incubated in hypoxic versus normoxic conditions
Genes (37): ADAM9, CIC, COA8, CRYBB2, DDX51, DHX57, DUSP19, ERF, EXO5, FUT6, HS6ST2, HSPB7, ILRUN, ING1, LMOD3, MAP4K5, MPZL3, MSANTD3, NEU4, NLRP8, PDZD8, PEAK1, PKM, S100A14, SOX4, SPDYA, SSTR2, TBC1D8, UGP2, USP49, ZNF14, ZNF432, ZNF652, ZNF682, ZNF69, ZNF786, ZNF821

Column: supplementary_table_1.pdf-10-Unnamed_0
Caption: Supplementary Table 1. Significantly dysregulated genes (p<0.05) in parathyroid adenoma cells incubated in hypoxic versus normoxic conditions
Genes (29): ALPP, BCKDHA, CMKLR2, DHX32, DRD3, EIF4H, FRS2, GOLGA6B, KCNK6, KDM5B, LATS1, MAP4, METTL21A, MIGA1, MTMR3, PAQR6, PER1, PIEZO1, PTP4A2, PTPRM, RASD2, SEC24B, SEC61G, SVIL, TCEAL9, TDRD1, WDR26, ZNF549, ZNF654

Column: supplementary_table_1.pdf-11-RP11-529I10_4
Caption: Supplementary Table 1. Significantly dysregulated genes (p<0.05) in parathyroid adenoma cells incubated in hypoxic versus normoxic conditions
Genes (34): ABHD16A, AFAP1L1, AHCYL2, BAGE5, BEX3, BRD4, CHD1L, FBLN1, FGD4, GBA1, HPS4, KMT2C, MLH1, NDUFAB1, NDUFAF7, NKIRAS1, NKTR, NXNL1, PCDH17, PDE4B, PLXNA3, PPP6R2, PRKAR1A, PRSS8, RAB12, RFC4, RSPH9, SLC25A36, SLC29A4, SRRM2, TBC1D23, TES, TMEM141, USP42

Column: supplementary_table_1.pdf-12-ADO
Caption: Supplementary Table 1. Significantly dysregulated genes (p<0.05) in parathyroid adenoma cells incubated in hypoxic versus normoxic conditions
Genes (43): ABHD3, BCDIN3D, BRD8, C1orf122, C8orf33, CASP6, CCT7, CDC50A, CIAPIN1, CSTF3, CYB5R1, EIPR1, FAM217B, FERRY3, FIG4, FLAD1, GLRX2, GSKIP, GSTZ1, HSDL2, ITFG2, MICU3, MMUT, MOCS2, MRPS12, MTMR10, PARP12, PLPP3, PSMG1, PYCR2, SNX17, SPRYD4, TIMMDC1, TOR1B, TRAPPC2, TXNDC9, TYW2, UBE2A, UNG, USP21, WDR77, XPO4, ZNF480

Column: supplementary_table_1.pdf-13-MDH1
Caption: Supplementary Table 1. Significantly dysregulated genes (p<0.05) in parathyroid adenoma cells incubated in hypoxic versus normoxic conditions
Genes (46): ADSS2, ALG8, ANTKMT, ATP5ME, AUH, CALM3, CASP2, CCDC90B, CCT4, CFLAR, CHCHD10, COPS7A, CPSF2, CSE1L, CTSA, DHRS4, ENOX2, GFM2, GSTO2, IFT46, IMPA2, INTS9, LAGE3, MGME1, MID1IP1, MPV17, MRPL48, MTIF2, OTUD6B, PCBD1, PCCA, PDSS1, PFKFB2, POLR1C, SDHC, SEH1L, SFXN2, SH3BGRL, SNX19, THADA, TK2, TMEM138, TMEM256, TXNRD2, UFSP2, UTP6

Column: supplementary_table_1.pdf-14-SLC16A14
Caption: Supplementary Table 1. Significantly dysregulated genes (p<0.05) in parathyroid adenoma cells incubated in hypoxic versus normoxic conditions
Genes (45): ANGEL1, ARSD, ATP5MF, AURKA, CETN3, CHAC2, CMC1, CRBN, DCPH1, DHFR2, DHRS4L2, DHX36, DYNC2LI1, EFEMP1, EMC4, FAM50B, HDDC3, HINT2, HSD17B4, KLHL9, MCAT, MKKS, MPC1, MS4A4A, MTREX, MTX2, NDUFA12, NDUFA7, NDUFAF2, NDUFV2, NHP2, PHYH, PID1, PPIE, SLC25A15, SUMF2, TAF1B, TATDN3, TBC1D31, THAP10, THYN1, TIMELESS, TSPAN31, TUFM, UTP14A

Column: supplementary_table_1.pdf-15-WRB
Caption: Supplementary Table 1. Significantly dysregulated genes (p<0.05) in parathyroid adenoma cells incubated in hypoxic versus normoxic conditions
Genes (38): AASDHPPT, APRT, ARMC10, ASH2L, B3GALNT1, BBS4, C1QBP, CCDC90B, DNAAF2, DPH6, EIF2S2, FBXO6, GTF2H5, LDAH, LPL, LRRC1, LYAR, MPC1, MRPL18, MRPL19, MRPS28, NDFIP1, NDUFAF4, NIFK, NMRK1, NTPCR, RNF14, SDHAF3, SNX2, SPATA20, SUGT1, TIAL1, TMEM237, TMEM267, TMX3, TRAPPC11, WDR7, ZMAT5

Column: supplementary_table_1.pdf-16-TCHP
Caption: Supplementary Table 1. Significantly dysregulated genes (p<0.05) in parathyroid adenoma cells incubated in hypoxic versus normoxic conditions
Genes (46): AGTRAP, ATP5F1D, AURKA, CHAMP1, CKAP5, COA1, COQ6, CPSF2, DPH2, EEF2KMT, EPHX2, FAHD2A, GPS1, HACD2, ISOC2, LAMTOR1, LARS2, LGMN, LPCAT3, MFAP1, MITD1, MRPL27, MRPL34, MRPS27, MSTO1, NAXE, OSGEPL1, PARP9, PCYT2, POLR3K, PRELID1, PRIM1, PSMB10, PSME2, PTPRE, SCO1, TACO1, TMEM175, TMEM60, TNFAIP6, TRAPPC11, TRAPPC6B, TRIM68, UQCC1, WASHC3, ZBTB9

Column: supplementary_table_1.pdf-17-ZWILCH
Caption: Supplementary Table 1. Significantly dysregulated genes (p<0.05) in parathyroid adenoma cells incubated in hypoxic versus normoxic conditions
Genes (43): AHCY, APRT, ARFIP1, ARPC1B, ATP5PB, BCAS4, BZW2, CCT6A, CIAO2A, CLYBL, CUL5, CYB561A3, CZIB, DLD, ERLIN2, FDFT1, GFM1, HACD3, HDDC2, IFT38, LYAR, MRPL12, MRPL18, MRPL38, NMI, NSUN5, OXLD1, PCCB, PIGU, POLR1C, PSMB9, PSMG1, RAB31, RIDA, RPP25L, RSBN1L, STAMBP, THYN1, TMEM230, TMTC4, ZNF239, ZNHIT6, ZSCAN26

Column: supplementary_table_1.pdf-18-MID1IP1
Caption: Supplementary Table 1. Significantly dysregulated genes (p<0.05) in parathyroid adenoma cells incubated in hypoxic versus normoxic conditions
Genes (45): AAMDC, ACACA, ACSL1, ADCK1, ARHGAP18, CHCHD1, COQ3, CPSF3, CPT2, CTSC, DPH5, EEF1AKMT1, ELOVL6, FAAP100, GET1, GPAM, HMBS, IFT27, IFTAP, LCLAT1, LIPT1, LSM4, MANEA, MFF, MRPL13, MRPL58, MSRB2, NDUFAF1, NDUFAF6, PDHA1, PGD, PLPP3, PPA2, PUS1, RIDA, RIOX2, RNGTT, SLC66A3, SMCO4, SNAPC5, SPDL1, TMEM69, TRAPPC13, UBE2L3, ZMPSTE24

Column: supplementary_table_1.pdf-19-DGCR6
Caption: Supplementary Table 1. Significantly dysregulated genes (p<0.05) in parathyroid adenoma cells incubated in hypoxic versus normoxic conditions
Genes (39): ACTR6, AP1B1, AP3M1, APEX1, APOE, ATPSCKMT, BRD8, C2orf76, CIAO2A, CLDN23, DDX52, DGCR6, EEF1B2, EXOSC1, FARS2, G6PD, IFIH1, KRIT1, LSM5, MORN4, MPLKIP, MRPL11, MRPL21, MTFR1, MTRR, NAPRT, NCBP1, NDUFB6, NDUFS8, NIN, NTHL1, PSMB8, RABEP1, RPAP3, SSBP1, TTC5, TYSND1, WASHC5, ZNF684

Column: supplementary_table_1.pdf-20-C9orf142
Caption: Supplementary Table 1. Significantly dysregulated genes (p<0.05) in parathyroid adenoma cells incubated in hypoxic versus normoxic conditions
Genes (44): ALDH9A1, AP3M1, ATPAF1, COX14, CSTF2T, DHFR2, EMG1, EXOSC3, GOT2, HNMT, IDI1, METTL13, MIPEP, MMACHC, MRPL46, MRPS26, MTHFS, MTMR9, MTRES1, MVB12A, NAP1L4, PCBD1, PIGN, RAD51C, RCC2, RENBP, RFC4, RNASEH2B, SAC3D1, SACM1L, SDHC, SLC5A6, SPSB2, STRADA, STRBP, TIMM21, TIPRL, TMEM116, TMX2, TRMT13, TTL, ZDHHC16, ZNF30, ZNF331

Column: supplementary_table_1.pdf-21-RSAD1
Caption: Supplementary Table 1. Significantly dysregulated genes (p<0.05) in parathyroid adenoma cells incubated in hypoxic versus normoxic conditions
Genes (46): AGK, AIFM1, ALDH7A1, APTX, ASPSCR1, BANF1, C1orf56, CAT, CD14, COA5, CYC1, DCN, DLAT, DYNLL1, ETFA, FASTKD1, FKBP3, HADHB, HIBADH, IFT43, KLHL12, LANCL1, LIPT1, MCEE, MPHOSPH6, MRPS11, NAGK, NME3, OARD1, PAFAH2, PAQR3, PDHB, PIGK, PRIM1, SLC25A20, SPR, SUCLG1, TGM2, TM2D1, TSPAN13, UCP2, UQCC2, VRK3, VWA8, WDR18, ZBED5

Column: supplementary_table_1.pdf-22-PCYOX1L
Caption: Supplementary Table 1. Significantly dysregulated genes (p<0.05) in parathyroid adenoma cells incubated in hypoxic versus normoxic conditions
Genes (41): ACO2, ALDH5A1, ALDH7A1, ALG8, AP5M1, ATG4C, ATOX1, COX10, DOLK, ETFDH, FAM111A, FH, GALT, LANCL1, MED20, MED4, MINDY3, MPPE1, MRPL35, NDUFB3, NR1H3, OGDH, OPLAH, PIGP, PLPP6, PPIC, PTCD2, RPA3, RWDD4, RXYLT1, SMARCAD1, SQLE, SRM, TERF1, TTC27, UBLCP1, WDR36, YAE1, ZBED5, ZC2HC1C, ZMYM6

Column: supplementary_table_1.pdf-23-PTGES2
Caption: Supplementary Table 1. Significantly dysregulated genes (p<0.05) in parathyroid adenoma cells incubated in hypoxic versus normoxic conditions
Genes (44): ACACA, AKIP1, APPBP2, ARL14EP, BCAS4, CTSC, ETFRF1, GLCE, GON7, HMBS, HNRNPA0, HNRNPH3, HPF1, HSPE1, IFI35, LYPLAL1, MFF, MRPL3, MTAP, MUTYH, NUDT12, ORC5, PARP4, PPCS, PRICKLE4, PVALB, RAD51C, RBPMS2, RNF14, RPA2, RPL34, RRS1, SDHD, SIGMAR1, SLC39A3, SMC4, SNU13, TBC1D7, TMEM126A, TMEM50B, UBE2L6, ZC3HAV1, ZMYM4, ZNF706

Column: supplementary_table_1.pdf-24-LOC148915
Caption: Supplementary Table 1. Significantly dysregulated genes (p<0.05) in parathyroid adenoma cells incubated in hypoxic versus normoxic conditions
Genes (43): ACADM, ACYP1, ADAT1, AIFM1, BCS1L, CRIPT, DHRS4, DHRS7B, ELOVL5, ELP6, FAH, GLMN, HMGN2, KGD4, MRPL24, MRPL35, MRPS27, MYO10, NDUFB3, NDUFB6, NDUFS7, NFYC, NME1, NSL1, NUDT5, NUP37, PHOSPHO2, POLR2G, PPCS, PRMT6, PSMA5, PSMB8, RNASEL, SFT2D1, SFXN4, SQLE, STEAP2, TOMM40L, TRAPPC12, VPS45, VPS50, ZNF260, ZNF706

Column: supplementary_table_1.pdf-25-APIP
Caption: Supplementary Table 1. Significantly dysregulated genes (p<0.05) in parathyroid adenoma cells incubated in hypoxic versus normoxic conditions
Genes (44): AASDHPPT, ADSL, AKR1A1, ANKRD33, APOO, BOLA3, C2CD5, CEP41, COMMD8, COQ2, DARS2, DDX10, DYNLL1, ELP3, GLRX2, HNRNPH3, HSPH1, IFI30, ILDR1, IPO11, LAP3, LSM2, LYPLAL1, MBP, MGST2, MYBPC2, NDUFB2, ORC3, PFAS, PIP4P2, PPIC, PSPH, RABEPK, RRP15, RTN4IP1, SLC35A5, STAMBP, STAT1, SWI5, TRMT5, TSPAN13, TTC31, UROS, ZC3HC1

Column: supplementary_table_1.pdf-26-GEMIN6
Caption: Supplementary Table 1. Significantly dysregulated genes (p<0.05) in parathyroid adenoma cells incubated in hypoxic versus normoxic conditions
Genes (43): ABHD17C, ACADM, ACAT1, AP5M1, CHLSN, CKLF, COA3, CTSB, DCN, DCTPP1, DECR1, DIMT1, EXTL2, FAHD2B, FANCL, FDX2, GART, GCA, HDHD2, HNMT, HSPA8, KLHDC9, KLHL42, LGMN, MACROH2A2, MCM6, METTL18, MRPS33, OAF, PARP9, PCK2, PRDX6, PRMT3, PRORP, PTRH1, SLC33A2, SRBD1, STEAP2, SUOX, TATDN3, TMEM126B, TMEM42, TSEN15

Column: supplementary_table_1.pdf-27-C18orf55
Caption: Supplementary Table 1. Significantly dysregulated genes (p<0.05) in parathyroid adenoma cells incubated in hypoxic versus normoxic conditions
Genes (44): ABCC3, ACACB, ACY1, ADSS2, ALG6, APEH, ARV1, ATIC, C1QC, CCND1, CFAP68, CTPS1, CYP27A1, DISP1, DNAJC19, ECHDC1, ECI1, HADH, HERC5, HSD17B8, HSPE1, IDH1, LACTB2, LEPROTL1, MRPL15, MRPL24, MRPS35, NDUFA3, NDUFB5, NUP43, OMA1, PIGF, POLR3GL, POP5, PPARGC1A, RAB23, RAD51C, RPP25L, STAT1, TMEM126B, TMEM218, TSEN2, WDR12, WIPF1

Column: supplementary_table_1.pdf-28-ATP5G3
Caption: Supplementary Table 1. Significantly dysregulated genes (p<0.05) in parathyroid adenoma cells incubated in hypoxic versus normoxic conditions
Genes (40): ALDH3A2, APTX, ASF1A, ATP5MG, BRI3BP, C1QB, CKLF, CYP4V2, DCAF7, FAM111A, GNPDA1, HMGCR, HMGCS1, LIAT1, LYSMD2, MCM3, MGST1, MRPL52, MSMO1, NBN, NIPSNAP1, NNT, NQO1, PIR, PLGRKT, POLR3B, PPIL1, PSIP1, QDPR, RNASEL, SDAD1, SFXN4, TALDO1, TIMM10, TM2D2, TMEM150A, WDR4, ZMYND15, ZNF302, ZNF331

Column: supplementary_table_1.pdf-29-ALDH5A1
Caption: Supplementary Table 1. Significantly dysregulated genes (p<0.05) in parathyroid adenoma cells incubated in hypoxic versus normoxic conditions
Genes (45): ACSL3, ACTA2, ADHFE1, AIFM1, BIVM, CBY1, CEP41, CMBL, COMMD3, COQ5, CYP1B1, DNPH1, DPH5, ETV5, FUCA1, GOT1, GPX1, GSTK1, HIBCH, LARP4, LIAT1, MRPL1, MRPL35, MTARC2, NLGN4X, NNT, NPM3, NSMCE4A, OMA1, PCNA, PEX11B, PNPO, RGS2, RNF213, RPP40, RPUSD3, SIRT5, SUOX, TAF9B, TAMM41, TFPI2, TFRC, TMA16, TRIOBP, VPS36

Column: supplementary_table_1.pdf-30-STAT1
Caption: Supplementary Table 1. Significantly dysregulated genes (p<0.05) in parathyroid adenoma cells incubated in hypoxic versus normoxic conditions
Genes (14): ACOT13, ALDH3A2, ATP5MC1, CCL2, CTPS2, ESRRG, FANCL, HLA-DMB, IDH1, IRX3, NPL, PLA2G7, SDSL, SRSF7
